Paper: PMC6714963 (part 2 of 2)
Source: Rummagene, which extracts columns of genes from supplementary tables. Genes are given as human symbols even where the study used another organism, and not in the table's order.

Column: peerj-07-7451-s003.xlsx-Supplymentary_Table_3_DEG_GSE41-Gene_Symbol
Caption: DEGs of CRC vs. IBD comparison in GSE4183  Click here for additional data file
Genes (844): RNF6, PRSS23, RITA1, KCNJ10, ATP6V1C2, CARMIL2, DCC, TRIB3, SUPT16H, FCN1, BEND4, SLC6A14, RFC3, NAV2, C2orf15, CASP1, RFXAP, MKX, CXADR, HTR2B, PROX1, HSPD1, GCAT, SERPINA3, PLAAT5, HILPDA, RHOH, IFIT3, S100A12, SMIM17, PDZK1IP1, POFUT1, ENTPD2, CD38, UCKL1, GHR, IRF1, HACD1, NOS2, CD300LF, NCF4, KCND3, ZNF703, CHCHD5, TRIM72, B2M, PTPRC, HCST, CYP39A1, LAT, DNAJC6, IL16, C4BPA, URI1, RGS22, STAT1, GASK1B, DSCC1, TLR8, LAMP3, FERMT3, DOK2, ZNF777, VLDLR, BLK, CXCL8, SOX4, MGA, FOXRED2, LRRC34, GGT7, CD52, ANLN, BAZ2A, TAFA2, AIM2, L2HGDH, EIF2S2, ICOS, NELFCD, PCDH7, ATP6V1C1, KCNA3, SLC16A10, SACK1A, DNMT3L, PALD1, CD3G, B4GALT6, LSAMP, CARD16, ASNS, ANKRD45, TRUB1, IGSF6, KLHL32, PSMB9, C1orf162, ELAVL4, RBP5, CAMP, SMOC2, MAPK14, FARP1, HLA-DQB1, TYMP, FAF1, CD163, CD1B, RHBDL1, ACKR4, OVOL1, PLEKHB1, CAPN10, ANKS6, PAQR5, TAP1, COL10A1, PI15, HNF4A, CD72, GBP5, KICS2, CRISP2, CD40, TNS4, FREM2, TRIM69, CNTNAP2, ZFX, CYRIA, CYP2B6, IL19, RASGRP3, P2RY13, KLHL7, TM6SF2, CETP, STK26, GNG4, TBC1D1, MAN2B1, CHST11, APOA5, LIFR, PDCL2, CIMIP1, MAP3K6, EFCAB6, MZB1, ALPK3, C14orf132, SRPX2, RNF213, C1QB, GLS2, MAP7D2, AHCY, SLA, CPXM1, GPR22, PLEKHG4, NCF1, CALCA, LST1, SLC25A15, P2RY8, VNN1, CPA6, ITGBL1, HLA-DOB, KMO, SLC29A1, CST1, PHF14, PKDREJ, TEAD4, UBE2L6, LIMD2, TGFBRAP1, SLC24A4, CXCL9, EREG, MZT1, NTN5, HOXD13, CDK1, ITCH, GPHA2, PRKCB, TIMD4, VARS1, PON3, TNIP3, APOA2, CPEB4, COL23A1, AGPAT4, RASGRP1, STC2, HP1BP3, CHRM3, NCR3, LTB, KCNQ1, IL33R, NLRP1, ACKR1, GTPBP3, SLAMF7, ZNRF3, LRP12, SMAD2, STAU1, LYST, TCF21, ADGRF1, IL21R, PFDN4, LAPTM4B, VAV3, PLA2G7, NR2F6, SAXO5, MOV10L1, RIMS3, DOK3, RNF144B, TRIB1, COPA, VCF2, UBALD1, TMEM201, PIK3CD, ENTREP3, PCDHGA3, ZNF396, GPSM3, ADGRG6, AMMECR1, SCD, SP5, RNF150, HSH2D, IKZF3, VSTM2A, PCDHAC1, PSAT1, DENND6B, EFNA3, LARP4B, CDCA5, EBI3, KRT222, ACAD10, FRMD1, CD40LG, CENPN, FAM184B, SSUH2, PUS7, CD22, HSPA4L, PKD1L2, SAMD9L, CD74, CCDC88B, ZMAT1, ARG2, CBX8, BMP7, TMEM163, SIT1, ZNF551, INSC, GBP2, PDCD1LG2, PTAFR, TCL1A, ADAMTSL5, ST6GAL2, ZCCHC14, ZAP70, AKR1E2, KIF17, RGL3, SOCS1, CSF1, APOL1, CGREF1, GBP4, NRG1, EHBP1L1, TRAF3IP3, NMNAT3, CLDN18, IL18BP, UNC13D, LYPD6, EPS8L2, TRAIP, SHISAL2A, PRAM1, GGH, TPX2, FANCB, SERPINB9, FCRL2, COG3, CASP5, BIRC3, KLK10, ARMH1, SLC2A12, PLCG2, CYP4X1, APBB1IP, OBSL1, EIF4EBP1, IL10RA, STX11, RNFT2, SLC6A4, KLF13, ADCK5, ELF5, COXFA4L2, MYRFL, ZPBP2, CBS, ARNT, HES6, CDK6, APOBEC3G, MTFR1, PARVG, SULT2A1, TM4SF20, PSPH, RRP12, ACAP1, COL12A1, CITED1, ALDH4A1, COL11A1, CYP2C18, DNTTIP1, GNLY, OR51B4, NFS1, DHX9, PLAAT4, SBF2, HLA-DMB, BANK1, IGF1R, MSX1, DSC3, LTA, DHX58, CLDN8, HSP90AB1, SP110, SLC8A1, MSI2, CEP126, TMEM106A, BLACAT1, ITGAL, WDFY4, FYB1, TCIRG1, CYTH4, RGL4, CD7, MMRN1, STX6, IGFLR1, FCER1G, XDH, MTBP, EDRF1, STOM, WDR59, LAG3, JMJD1C, HMGA2, NKG7, STAP1, LAMP5, ZNF595, ESPN, NFIX, CEMIP, UNC93A, IL1RN, ICOSLG, ADRB2, FHIP2B, SLC7A5, CKMT2, PHGDH, BROX, MALRD1, SYT7, TFAP2A, CDC5L, UBASH3A, PSG11, ZBP1, LSM14B, ABCA2, MIA, PATJ, DERL3, TMEM97, PARP14, CCDC171, CXCR5, HAVCR2, ETV1, TNFSF8, WT1, PTPN5, SIAE, CCL23, TOX2, ADGRG7, FLT1, ATP9A, TBC1D10C, ANXA10, PTGS2, LY96, GPR3, SERPINB3, GPR143, ETV4, FMNL1, ETV7, SELPLG, LAT2, G6PC1, CIBAR1, KLK7, ADA2, FCRL3, IGF2BP2, RASGRP2, SPRR1B, PLEKHG2, LARP4, PIK3AP1, NUP188, EPDR1, GLTPD2, IL12RB1, UTP4, WDR72, NME8, HSPH1, CR1, ZKSCAN1, PRMT3, RGMB, DRD3, FCRL4, ZBTB32, AIF1, MS4A1, CLEC4D, ARHGAP9, CD19, ADGRG1, DHX34, GAD1, NLRC4, ICAM4, ZNF681, CRYBA2, DUOXA2, CD27, RHEB, MASP1, REEP1, ONECUT2, ZSCAN4, FERMT1, CYP2S1, NETO2, LGR5, DPH6, CHD3, FCRL5, BTK, TCEAL2, SLC60A1, PTPRCAP, DOCK4, HS6ST1, CD276, GBP1, PNOC, COCH, OLA1, CCL21, PLAAT2, HEATR1, MADCAM1, CX3CL1, VMA21, STOX1, LILRB1, GATA3, DYNLRB2, REPS2, SYNPO, USP25, ANK1, ROBO3, STAG3, CDKAL1, LRIG2, BACH2, FCER2, SFRP4, TNPO2, BCL6, KCNN3, MCF2L, SERPINB13, CMKLR1, DAPP1, JADE3, ASPG, CST2, KLHL6, CFTR, C1QA, ASIC1, MAGEA6, CYP2C9, OBSCN, AGAP3, ESM1, CDHR1, PITHD1, HYCC1, SERPINB7, CD274, CPNE5, HLA-DPA1, PRPF6, BATF2, FABP6, CADM1, MUC12, GCSAML, STX16, LILRB2, PIWIL1, KIAA0319L, ZNF837, POLR1D, CAB39L, ADM5, GSTT2, MMP11, FAM133A, TBC1D31, EPHB3, NOL4L, CFI, NLRC5, DPP10, CDK2, BRCA2, VCAM1, AXIN2, SUGT1, WAS, TFRC, MEGF6, SNTB1, PPAT, TAF4, NRCAM, CCR2, CD180, TNNT2, IL4I1, SLC52A1, TMEM209, CDH4, CHRDL2, DAPL1, SLC13A1, PLEKHO1, KRT23, FETUB, PVR, CYTH3, TFEC, ASB9, GRIN3A, GAB3, CDH1, OR2L2, SIGLEC1, CLEC4A, HACD3, ITGB2, MAP4K1, CD6, AK7, SERPINB4, CALHM6, MUSK, CSE1L, CYBB, TOP1MT, SMKR1, GAL, NEFM, SORT1, CD37, RSAD2, GABRP, PRCD, TRPM6, CCN6, DNASE1L3, ECT2, CTSG, PRDX2, TONSL, APOL6, GZMH, ALPL, SLC22A23, AICDA, ZIC2, CTSW, WARS1, PDAP1, MCEMP1, C17orf78, SLC27A5, FOXK1, TXLNB, ZC3HAV1L, PPM1H, SKP2, HLA-DOA, CARD11, CEL, PAX8, DIAPH3, ZNF425, CATSPERD, IQGAP3, ZNF584, KCNH2, NOTUM, IRGQ, CCR7, SLC15A3, IKZF1, SH2D1A, ASCL2, NEDD4L, HTR1D, PMCH, CYSLTR1, ARHGAP30, PACSIN3, TM4SF4, THBS1, ALOX5, DPEP2, EIF3H, KYNU, IDO1, XIRP1, SCML1, PPP2R2C, CHRM4, FRMD5, TMC8, CDA, IMMP2L, HECA, INTS1, GNGT2, HDAC6, SPRED2, ACSL6, TNFSF13B, RIPK4, IYD, SBSPON, GDF15, CLIC5, GPR82, ABCA12, PROC, MYC, CD79B, CLDN19, XPO5, PTGDS, PRR7, DDX31, H1-6, TMEM132C, CFAP263, TRIP13, LTF, TMTC4, TRIM40, RNF43, STS, KLK15, SCUBE1, TCFL5, CFAP251, CXCL10, MTHFR, IDO2, POLR3A, TMC6, DCAF13, TBC1D22B, APOL2, EIF2S3, GAS2L2, PAX5, SNAP91, CPE, BTN3A3, DNASE1, BMP4, HMCN2, MAD2L1, FGR, RHAG, RRS1, GTF2F2, SOX1, CBX2, CIITA, CPS1, LYL1, TRPM1, HUNK, SLC13A3, UBE2C, SRD5A1, SQLE, PXMP4, ANXA9, PROSER1, HOXB1, MACC1, CCDC196, PLA2G2D, HOMER1, DPT, FOXA2, TNFAIP2, PLEKHA5, PDE3A, YME1L1, POF1B, P2RY12, NKD1, MTA2, CYP3A43, DCAF8, TRMT1, PLEKHH2, SYNE2, P2RX7, UGGT2, IGH, ANXA1, GPR18, PPP1R16B, TXLNG, CFP, CYP19A1, AGXT, MAST1, AFDN, C19orf81, TLE6, AUNIP, NTRK2, UTP23, PAPLN, SRC, EPHX4, GSPT1, GZMK, IGLL5, BAMBI, LRP5, NRROS, C4BPB, LY9, LDHAL6A, CXCL11, ISG20, SFMBT2, HLA-DMA, GPLD1, CD79A, CIMAP1B, NFE2L3, CORO1A, CREBZF, NFATC2, SLC26A4, CLU, PARD6B, IRX3, FANCI, RAB3IP, CDK8, CD244, C8orf33, TP53RK, RASA3, KLHL23, MAGEB4, PI3, EXOSC3, FGD2, ZNF382, ANKRD37, NCOR2, VEGFA, DDAH1, PTPN11

Column: peerj-07-7451-s005.xlsx-工作表3-Gene_Symbol
Caption: DEGs of CRC vs. Normal comparison in TCGA COAD  Click here for additional data file
Genes (57): NAT2, HOOK1, TNNT2, CCDC154, SMCO3, EFNA2, RGS5, CPT2, MYCBP, APC2, MRPL37, COQ2, PPFIA4, GDE1, METTL25B, GIPC2, B4GALNT2, CCBE1, HCN2, CHMP7, PLAG1, DNM1, TPM2, ZNF248, RIPOR1, KPNA2, TUBA8, C20orf203, YRDC, AGAP9, GRSF1, HSPA1L, BPI, SPINK4, COLEC11, UQCRC1, KCNJ14, HOXC8, KBTBD11, SFRP2, TMEM61, UBE2D2, CLHC1, CRLF1, NTF4, ATOH1, LBX2, NXNL2, NAT1, RIMKLB, LEP, BGLAP, CYP19A1, OLFM2, ANKRD24, NDC1, SLF2

Column: peerj-07-7451-s013.xlsx-TF-Term
Caption: of the genes in the list. The DEGs targeted by TFs were listed in **Table S13**  List of TF targeted DEGs  Click here for additional data file
Genes (35): GATA6, PLXNA2, STAT5A, HLF, NFE2, CDC5L, EGR3, STAT3, SOAT1, BACH1, FOXI1, NKX3-1, CEBPA, GFI1, DDIT3, CCDC6, NFIL3, FOXQ1, IRF1, PPARG, IRF7, TLX2, FOXC1, MEF2A, FOXF2, KLF12, HSF2, BACH2, POU6F1, IRF2, CEBPB, FOXA2, PAX6, RFX1, JUN

Column: peerj-07-7451-s004.xlsx-Supplymentary_Table_4_DEG_GSE41-Gene_Symbol
Caption: DEGs of IBD vs. Normal comparison in GSE4183  Click here for additional data file
Genes (1514): SORBS1, SERPINB6, AGTRAP, FAAH, WNK4, PAG1, CPXM1, TRIM36, BCKDK, ITPRIP, ZBED2, MEIS2, KLHL5, THRB, IL18R1, EIF4E2, LPGAT1, ACOX2, PDZK1IP1, TMEM8B, DMBT1, PLEK, COL1A2, HYAL1, ZCCHC14, DGKQ, NAGK, LAX1, CNTN4, CD38, MAGI1, AXIN2, XBP1, PDGFRA, KLK7, WDR17, TPM2, TRIM22, PDIA4, TEAD4, HYOU1, SEC24D, PSG1, FAM171A1, BLMH, MAP4K1, CXCL11, GREM1, S100A7, KRT6B, ROBO1, DCTN1, ACAT1, CA1, CARD6, CIITA, SRPRB, KRT72, OSR2, HEG1, PTGDR, UGT2A3, POFUT4, ADAM15, CD81, SEMA6A, ITGB2, PCK1, GUCY1B1, SIRPA, HSBP1L1, LMAN2, PSMB8, MOV10, NKG7, LDLRAD3, UBE2H, SLC43A2, ADAMTS5, RCN1, SRI, INPP1, SAMD8, HLA-DMA, TLN2, AMPD1, OR1Q1, SEC24A, PNPLA7, SELP, MYO19, TAGAP, EMCN, TCN1, CYP2S1, EHMT2, FSTL1, GRHL1, ADRA1D, CHST15, NT5DC4, CD53, PLCE1, TLR8, ORAI2, KCNJ4, CDHR1, CHST6, TUBGCP4, SLC26A3, COL3A1, PCDH17, MMD, RIMKLA, CARMIL2, PLAAT3, EDEM1, ITGA7, PPP1R9B, MMP19, TXNDC15, FKBP11, SLC6A6, NR2F1, ZNF575, DDX23, PFKFB3, LTBP2, PRKD2, XK, GABRP, RAB11FIP1, TAGLN, NECTIN2, SLC38A4, MCUB, TERF2IP, COL7A1, FCGR2C, RPL22L1, KAZN, SAMSN1, FMNL1, LGR4, CBR3, ARMH1, PTGDS, LST1, WWTR1, ST8SIA4, DNAJA1, SIPA1, MFNG, RABAC1, SSR3, FAR1, NMNAT3, LFNG, SETD9, CXCL3, REL, VNN2, LPCAT1, MAFB, ENTPD1, ACOT11, RUBCN, TNFSF13B, CR1, MYCBP2, TCF4, SUGP2, SERPINB7, TMEM132A, CAND1, LAMTOR3, STAT1, NHSL2, KLK10, HS6ST1, MYSM1, TMC6, SLC45A4, BCL6, UBASH3B, TPM4, LRIG2, IDI2, SELL, TNFSF8, TRIM69, PLEKHG2, PNPLA1, DUOXA2, HIVEP3, CXCL6, CPD, ZNF396, NXPE1, CAV2, SH3RF3, HLX, SDC3, DNAJC1, BCL2L1, ANK3, AIFM3, LANCL3, NEURL1B, UBR2, TNK2, SLC19A3, KANK3, EOMES, MACF1, PELI2, DPP10, LTF, GPRC5B, KCNS2, CRYBA2, LILRB2, RGS12, CAMK2N1, CR2, DNAJC10, GPCPD1, MYCT1, ABCA2, ARV1, HELQ, TIFA, HCAR3, PHLDA1, ZNF532, CHMP4B, GPBP1L1, CNTN3, BMPR2, ADGRL4, MGST1, ABHD18, CNNM4, MAML3, LIPG, MMP24, CELA1, KCTD11, ASS1, RMDN2, TLR9, CNNM2, ITPR1, IGFBP7, NRP2, TRNAU1AP, CNKSR3, CXCR2, PDE4B, NEU4, ANGPT2, FCN3, ZHX2, MX2, NCOA7, ERO1A, IMPG1, CSF2, RASIP1, SLC6A14, PEA15, TRHDE, MS4A5, DLD, FXYD3, CD180, TOR4A, IL33R, VIPR1, TMEM208, TMEM129, HNRNPC, KLC4, SEC31A, REG4, PDE6A, SLC60A1, GBA2, TRPV2, FMO5, BICC1, SNX13, GBP4, TM4SF4, SPIDR, CAVIN1, UGGT1, BLVRA, STS, PLPP5, PLEKHA2, HLA-DOB, NLN, C5orf63, PPP6C, KLF7, HR, TMED6, TMC8, BATF, MYEOV, IRF1, MOB3A, TRPM5, EDIL3, SFT2D2, PECAM1, TLE2, NOP10, C4BPB, TMC5, MEGF6, GORASP2, CEP126, EDN3, UBALD1, CHRDL2, CASP5, FSIP1, CSF3, MAP3K1, SSTR1, CHST11, ALDH4A1, DIPK1A, SIT1, SLC35G1, NCKAP5, KLHL3, ACOX1, IL15RA, ZNF600, PTPA, ENTREP2, E2F3, HOXC4, CASP1, RSPH3, CD52, ADD1, LBH, BTF3, SULF2, NMT1, TYROBP, RAB40B, ATL3, CSTA, MACROD1, AGRN, MCOLN3, FILIP1L, SAR1A, MMP1, GNG13, SRGN, SELE, RBMS1, UMOD, LRCH1, STEAP4, KCNJ10, C1QTNF1, ACSF2, PARP9, PDLIM4, TOR3A, NIT1, GALNT2, PPARGC1A, ST3GAL1, PRKCB, SLC38A1, ZNF521, CCDC13, SLC28A3, CSF3R, NT5DC3, UBE2J1, CAVIN3, PSMB10, ENO1, ICOS, ARL1, TGFBI, ECE2, OSBPL7, WNK3, TES, AMN, BCL2A1, IMPA2, PRXL2A, SLC7A1, OAF, FZD5, CREB3L2, EPHA2, TYMP, THBD, ELK3, PAQR5, ALOX5, GGT5, PGM2L1, FCHSD2, PTGFR, MME, LRRC31, RFTN1, EPSTI1, HS3ST6, ZNF189, PARP14, ACKR1, CHN1, TMEM163, AGT, SLC25A37, MKLN1, DRAM1, SYTL2, PHYHIP, ZNF346, STOML1, ABCC1, NHLRC3, PRMT2, EAF2, MICALL1, LAIR2, NPAS3, MIER2, GGT7, HKDC1, CD200, ZNF142, MMP3, CAMKK1, ERRFI1, ZFP3, FBXW2, PRDM1, KLF5, FGR, SEC14L1, TLDC2, SPHK1, TMPRSS3, COL6A1, EXOC2, GMPPA, BHLHE40, RAB24, IL6, WDR54, TRPM6, TTLL4, GBP5, NPIPB15, ATP23, SH2D3A, IER3, VOPP1, IFT57, CSRP2, LHFPL6, HOXB13, ADM, ADAMTS2, ADGRF1, CNIH4, CRIPT, CFP, DOK1, SLC6A4, GRTP1, TNFAIP2, EHD2, TNRC18, SAMD9L, CHPT1, TEAD1, PGM3, INIP, FGFR1OP2, CXCL8, GLIPR1, RAPGEFL1, SPIN1, TFCP2L1, IKBIP, TUBAL3, BTN3A3, ACSL1, SLC1A3, IRAK2, MICB, PATJ, APBA2, TFAP2C, WNT5A, SHANK2, SOCS1, MMRN2, TDO2, CALHM6, TEF, RTN2, SSR1, EXOC5, MPDZ, DYSF, RAB8B, MTSS1, MYO1D, ZC2HC1A, NUMA1, SPTAN1, NDRG2, FOXA1, CMKLR1, CXCL10, SLC16A9, SFXN4, SPART, ATXN1, IL13RA2, FCRLB, ZDHHC23, P3H1, CIMIP4, CD1B, AKAP1, MELTF, TMEM72, MFAP2, CARD16, TXNL4A, BIRC3, SHFL, MGP, SCRN1, ERG, TXN2, OR2H1, PSME1, ST3GAL2, GZMB, CALCRL, APOBEC3G, LYRM2, SLC7A11, TM4SF1, CHST2, FAM167B, LILRB1, HPSE, RIPOR3, HLA-DPA1, MYT1, LGALS3, TEK, FSCN1, SLC4A4, COL5A2, SERPING1, MAGEC2, IL27RA, PCDH7, FADS2, HMGA2, CLPTM1L, CHPF2, SEC13, TFPI2, DERL1, SH2D3C, TONSL, TNFAIP6, ELOVL5, DAXX, FCRL5, CALM1, C1R, EHD3, BBIP1, CXCL2, TMTC1, SAR1B, TRAK2, TPK1, CMTM1, ADGRA3, RNF19B, SLC16A1, PARVG, FCER1A, CFTR, ENTPD5, INSYN1, CALCA, ANXA5, NFATC3, MMP14, TRIOBP, SH3TC1, MMP12, LMF1, CDKN2B, CHAD, HMGCS2, CSF1, ISG15, RTP4, CDC42SE1, CHD3, MARCKS, TTC7A, EGR2, RHBDD1, RSU1, SETD7, TRABD2A, CAPN13, PTHLH, SORCS3, PPP1R18, RAB3IP, AP2B1, ZNF765, MED12L, HLA-E, GPSM3, GJA4, NUS1, UNC13D, DNAI4, ZNF652, BAIAP2L2, ENG, CSF2RB, CCDC88A, TMEFF2, RAVER2, UQCRC2, ATP2C1, FCN1, UMPS, RNF135, HNF1B, ME1, PLCD3, FPR1, SLC22A25, LMO2, CADM1, MAST2, SLC26A2, AIM2, DNAAF6, ROBO4, LYN, VSTM2A, SLC2A3, MMP9, MEIOC, AMOTL1, CDH2, ZC3H18, ANP32E, NHERF4, TYMS, MYO15B, HAPLN3, TFEC, NEXMIF, CDYL2, RGR, NCF4, PSG11, SGK2, PLEKHA5, CYP4F12, HSPA5, S100A3, INTS6L, GLCCI1, SELPLG, PLA2G7, HIVEP2, NACC2, IFNGR1, APH1B, MNDA, TUBB6, CTSK, ZNF705G, SEMA5A, PITPNC1, EPB41L2, RNGTT, PARVB, CAV1, PF4, PPIB, SPAG4, IL23A, CKB, SUFU, BCAT1, ECI1, BAIAP3, LPIN1, CDH5, CAPN6, DNAJC27, FRMD1, CASP4, HOOK2, IFT74, LTK, LATS2, GAS1, NCKAP1L, TNIP3, ASAP1, ALPL, KLK15, HNF4A, KIF3C, UBA1, NIBAN1, CALU, MKNK1, HABP4, SRF, ISX, PTN, BACE1, HLA-DQB1, ASGR1, STX11, DOK3, VNN1, HSPA13, GRK5, PROK2, FCGR3B, DNAJB9, GABRA2, IL33, YBX2, PLEKHO2, LOXL2, PLAUR, FPR2, ICAM1, COL18A1, SRP54, MMP28, DUSP4, LARGE1, APPL2, THY1, EMILIN1, VCAN, RNF13, PIM3, PRDX4, CFB, ACAD10, ARPC1B, SEC61G, OSMR, BASP1, IFNG, AP1M1, S100A11, TAFA2, DPF2, ADGRG6, ABCG2, RALGAPA1, MAN1A2, PADI2, UBE2L6, BACE2, CGAS, CAB39L, OAS2, RASGRF2, SLC44A1, HK1, THEMIS2, CTSH, LYST, THBS2, SAMD5, GPR176, PLXNA2, WDR91, RAB38, AQP9, ADAMTS12, ACVR1B, NBEAL1, POMC, STRA6, MUC20, CCDC3, ZBTB32, EBI3, SERPINB3, DTX3L, SP110, GNLY, SPG21, PIM2, HLA-DMB, C8orf33, PIGZ, ATP10D, DHRS11, NARF, SAMD9, DESI1, TIMP1, CDC14A, ATAT1, ASPHD2, SHH, CRELD2, IGSF6, ATP6V1E2, KYNU, SLC5A1, ACVR1C, DUSP14, OVOL2, TSTD1, CEP295, ANKLE2, IL1B, PIK3R1, ADGRE2, PLVAP, SPCS3, PLPPR2, SELENBP1, LIMD2, VAMP5, ZKSCAN1, KCNU1, MAFF, ARHGEF7, DNAJC30, POU2F2, FGF7, PPIL2, CSK, TIE1, VIL1, KIR3DS1, KRT7, KCNN3, CTBP1, LVRN, RND1, SCAMP1, PRLR, ARNT, AIF1, HAPLN1, CERS5, NMT2, SEPHS2, IL37, ATP8B1, NUCB2, SLFN5, IGH, SLC25A34, MXRA5, ANKRD18B, ITPKA, RUNX3, ITGA5, ANKH, CPA6, ITGAX, ANXA10, RGS19, MCFD2, DOCK8, ARMC9, MOSPD3, ENTPD7, CLCF1, CHI3L2, GMNN, CNDP2, DEPDC7, JAK1, TMEM45A, SLC35G2, PDLIM7, CPEB4, NLRC4, REG1B, USB1, BTN2A1, MMRN1, APOL6, LAMP3, LILRA2, SLC2A4RG, PTGIS, MAP3K8, ARID5A, MRPL51, EDNRA, CD74, CCDC71L, IGF2BP3, TACSTD2, SPMIP6, LRRN2, GBP1, PHYKPL, GPD1, SATB2, KCNAB2, OLFM4, RNF150, PRDX6, SLC6A20, PPARG, LHX6, ATP9A, RAB13, APOBEC3B, ZBTB10, GLG1, G6PD, NFKBIZ, HAVCR1, PDE3A, BMAL2, FLNA, PKN1, ZNF395, BSG, MAP4K4, S100A8, RELT, TM2D2, RAB31, RBM24, CCDC112, MUC1, TMEM92, XPNPEP2, IL24, CIMAP1B, PIK3AP1, PSD3, CYTH3, GJC1, ASPN, AKAP7, CLMN, ZCCHC24, TRIM8, PFKP, PPP2R3A, BBLN, RAMP3, FEZ1, PML, B9D1, ABCB1, APOL1, PEX11A, MCEMP1, RAB29, GAB1, ZNF704, C5orf15, FAM161B, WASL, EPB41L4B, ASPG, HMCN2, PRF1, MPZL3, MTCL1, EHD1, GNS, MZB1, SDK2, NBN, CCR1, F3, PHTF1, NUP62, RAB30, WAS, NXPE3, RUNDC3B, PLAU, TAPBP, PDK2, ZNF221, ORM1, FFAR2, IL11, IQCN, TSPAN7, DSE, ANGPT4, WDFY4, CLEC7A, NAIP, DAPP1, ADGRE1, ANGPTL2, METAP1D, GSPT1, DUOX2, TNC, NFE2L3, ISG20, C4BPA, AKAP9, TMED8, SLC2A11, TAP1, PIRT, CETP, PTAR1, MX1, CLEC4A, PLPP6, GRINA, AHNAK2, DEPP1, CMTM7, SRBD1, ADD3, NOBOX, JAK3, USP30, CPNE2, CSNK1D, C2orf68, BOK, IFT43, FIBIN, CCN4, GALNT12, CD2, TRABD, GMFG, IFI16, AHDC1, DNAI1, CCR6, PKM, ADGRE3, TRIM2, GM2A, NFIX, GLTP, HPS5, FKBP10, MORN1, FBXO3, CD59, SERINC5, TGFBR2, SLC2A6, NFAM1, NOS2, FJX1, APLNR, KRT40, SGMS1, C2CD4A, SLC17A4, PHLPP2, MMP7, TMEM158, SYT17, SLCO4A1, RBPMS, AKIRIN2, HYCC2, CCL11, FGFR3, WWC1, INSM1, ENDOD1, CDC26, BAIAP2, AGFG2, CNN2, NR2F6, PPFIA3, IP6K2, LRP8, PRDM11, USP53, CNFN, ESAM, ZBTB47, GUCY1A1, CSGALNACT1, CD6, ZNF682, CDS2, FHIP2A, PTPN21, MIER3, CHI3L1, USP18, IDO1, ST6GAL2, CXCL9, STX4, ZNF544, CFI, ELL2, CXCL1, RIPK2, FAM184B, CYB5R3, TAL1, VPS9D1, POLR3D, PDXK, OSBPL1A, EMID1, ZNFX1, CCL24, MICAL2, ARPC5L, ZYX, BEST3, XDH, DUSP10, EME2, KIAA0930, SYK, CLU, CNTROB, CD44, AKAP19, BST2, TRDMT1, MTMR11, TIPE1, PXDC1, FUT8, TRAFD1, IGFBP5, SPCS2, YIF1A, TRIB2, COL12A1, MAGIX, ZNF107, IFITM2, IGFLR1, CHAC1, PPP1R36, ARHGEF12, CXCL5, PTPRM, ANKRD22, CD47, KLF2, STAT3, KCND3, PLA2G2D, POMT1, GART, TRIM33, MYRFL, ITGAV, NID1, B2M, PPARA, LAT2, ABCC3, SIRT3, KMO, SLA, SLC22A23, DMAC1, BLZF1, TREM1, KCTD16, NEDD4L, CBY2, BTG3, PCSK1N, TGFB1, HCCS, RAMP2, SELENON, IFI6, KCNE3, ADPRH, CXCR4, EXPH5, ATRNL1, PMEPA1, HES4, SBNO2, DMP1, TMEM63C, GHR, QKI, PEX26, HSPB3, PTAFR, CYRIA, TLE3, RAC2, HSD3B7, RBM15, CHD2, DHX32, PHACTR1, SHROOM1, PAPLN, AMPD2, LPL, CD55, REG3A, SDR16C5, TDP2, NCF1, CHRNA1, CIPC, CORO1A, SH3GLB1, TAP2, LDLR, VASN, EDN1, MGAM, TLCD4, RHOU, KDR, CACNA2D1, SKIL, NTRK2, PWWP2A, CDH11, MARK4, TLR2, RALGPS2, SSR4, SAMHD1, FMN2, ZNF91, RNF213, FRZB, ATG13, ABLIM2, ANXA1, PLN, BGN, MDK, INHBA, TINAG, GAL, HSPB8, SLC35A3, PLAAT4, SNX11, SORBS2, PRRX1, GXYLT2, LAMA1, ZNRD2, POU2F3, INPP4B, ACTN1, SLC16A4, SEMA3E, ADGRG5, LMF2, LCP2, PCBP2, IL1RN, BNC2, TEX11, IGF2R, PIK3CD, SPP1, IRAK3, KLHL8, BBX, COL4A2, NAPEPLD, KLF9, DLC1, P2RX5, ENC1, S100A9, KCNE2, SPPL2A, TPRG1L, FOSL2, RNF144B, PI3, IFITM1, S1PR3, CYBB, CD40, CTLA4, CLEC4E, STOM, TNFSF15, MEOX1, SLC22A5, TGM2, APBA1, MAPKAPK2, IFIT3, ITCH, CD72, COL6A3, RTEL1, BCAT2, AQP8, SEC11C, BEST2, FERMT2, PRAF2, DDIT4, GRAMD2A, TTC9, CYP3A4, ALG8, NAP1L5, CASP10, CD93, SPATA22, PIK3R3, LAMA4, IYD, GSAP, RANGAP1, SPOPL, TMEM106A, RPS6KA2, DCBLD2, AGPAT4, COL1A1, PRKAB2, HLA-DRA, PMP22, VLDLR, MFGE8, MAMDC4, CEP128, PDE8A, REG1A, CX3CL1, NLRC5, ANKFY1, FCER1G, SERPINA3, NMI, MTHFSD, RBM8A, IKZF2, PXMP2, PRDX2, GBP2, SOCS3, VAV3, CDV3, RGS5, CADM4, IFIT5, CAMP, ZNF253, FEZF2, LGI4, WARS1, WDR26, PTGDR2, IRF9, COX20, ADGRF5, PDE1C, SOX7, TNRC6C, ARHGAP30, ARHGAP29, IL1R2, TRPM3, UQCC1, SPRED2, CLDN8, AGXT, CAPG, SPNS2, EBF1, COL5A3, ABCB11, PHGR1, SH2D1A, OGFR, CORO1C, TRIM13, LPXN, TPM1, PLXNA1, IGSF9, PTPRC, SWAP70, LDOC1, CYCS, CWH43, TBC1D1, PTGES, FBN1, TMEM167A, ILRUN, POLR1H, ABHD11, IL21R, LCN2, NUP50, SLC13A2, FLT3LG, SAMD13, NVL, PNOC, NPC1, IFIT2, ADCY7, TMOD2, HDAC7, PTK7, LUM, ADA, NCAPH2, PRKG1, PPM1M, TMEM238L, TPST2, THADA, COL4A1, WDR44, PDPN, ANKRD9, CYYR1, ABCA8, SLC41A1, AIDA, NAP1L2, SUN1, PSMB9, TMEM170A, WIPF1, ISL2, IFITM3, CRTC1, PALMD, CMTM4, ZSCAN23, C1orf54, HIGD1A, SERPINE1, MMP10, CD274, ECSCR, ZBP1, BAG3, CKLF, RIPOR2, TTYH3, CTDSPL, VWF, ESPNL, GGCX, KCNJ8, CHKA, RGCC, SSH3, ZNF326, FAM162A, SARDH, FBXO9, ICAM2, ERLEC1, HGF
